Source: Rummagene, which extracts columns of genes from supplementary tables. Genes are given as human symbols even where the study used another organism, and not in the table's order.

Genes (124): MAPK11, NCAM1, RHOU, SH3GL1, ZNF436, CXXC1, SRSF10, BANK1, ARSA, CNR2, UBXN6, CACTIN, RPS10, EBI3, CIMAP1B, ZW10, ID3, RNF187, MAP2K2, FSD1, TRIM17, STAP2, MAPK4, SKA1, BLTP3A, NUDT3, GALE, PIP5K1C, KLHDC7B, ANKRD24, SYCE3, TMIGD2, NCAPH2, PLXNB2, ZBTB16, ANKK1, MAPK12, ILRUN, LRG1, OBSCN, DAPK3, MPND, EEF2, YJU2, TJP3, MATK, PITHD1, FUCA1, PPP3CA, TCEA3, CFAP53, H2BC26, PLIN4, TYMP, ANKS1A, TAF11, SIRT6, MAPK8IP2, DENND6B, STOX2, CHAF1A, SNRPC, RABL2B, CREB3L3, SHANK3, TBXA2R, HTR1D, TUBGCP6, APBA3, PLIN5, ACSL1, NMRK2, SELENOO, PNRC2, ELOA, SPDEF, PIAS4, ADM2, MLC1, TRABD, H3-4, GIPC3, LYPLA2, MRPL54, CASP3, TRIM11, PACSIN1, TMPRSS5, ZBTB7A, RPL11, HMGA1, USP28, MRO, SEMA6B, MYO5B, GRM4, H2AC25, SBF1, HMG20B, SLC39A8, HMGCL, SMIM29, CPT1B, MIOX, PANX2, SHD, CHKB, LMF2, CENPU, HTR3A, TCP11, MYOM3, E2F2, IRF2, LUZP1, PPP6R2, MBD1, SCO2, TTC12, ATCAY, MOV10L1, ASAP3, ZFR2, PRIMPOL
Column: ncomms14175-s3.xlsx-Sheet1-Unnamed_6
Caption: Supplementary Data 2Table of eQTL results for the new risk loci in CLL primary cells, as well as data from publicly available databases. Shown are all genes within 1MB of the risk SNP

Paper: PMC5303820
